Gene lists read by software from the paper's tables and supplementary files (Rummagene). Names were converted to human gene symbols, whatever the organism studied; row order is not kept.

Genes (6): CD8A CD4 CD19 IL10 TNF IL2
Column: pone.0286965.s001.docx-2-Antibody
Caption: M. tuberculosis H37Rv, H37Rv_attB::pMV306 (wild type (wt) control) and H37Rv_attB::pMV306_123mCherry (S1 Table in **S1 File**)  (DOCX)  Click here for additional data file

Paper: PMC10270350
